Gene lists read by software from the paper's tables and supplementary files (Rummagene). Names were converted to human gene symbols, whatever the organism studied; row order is not kept.

Genes (45): ADRM1, IFNG, POMP, PSMA1, PSMA2, PSMA3, PSMA4, PSMA5, PSMA6, PSMA7, PSMA8, PSMB1, PSMB10, PSMB11, PSMB2, PSMB3, PSMB4, PSMB5, PSMB6, PSMB7, PSMB8, PSMB9, PSMC1, PSMC2, PSMC3, PSMC4, PSMC5, PSMC6, PSMD1, PSMD11, PSMD12, PSMD13, PSMD14, PSMD2, PSMD4, PSMD6, PSMD7, PSMD8, PSMD9, PSME1, PSME2, PSME3, PSME4, PSMF1, SEM1
Column: CTM2-11-e578-s002.xlsx-proteasome-PSMD3
Caption: TableS5  Click here for additional data file

Genes (22): HSPA5, IMMP1L, IMMP2L, SEC11A, SEC11C, SEC61A1, SEC61A2, SEC61B, SEC61G, SEC62, SEC63, SPCS1, SPCS2, SPCS3, SRP14, SRP19, SRP54, SRP68, SRP72, SRP9, SRPRA, SRPRB
Column: CTM2-11-e578-s002.xlsx-protein_export-OXA1L
Caption: TableS5  Click here for additional data file

Genes (87): AGRN, CD36, CD44, CD47, CHAD, COL1A2, COL2A1, COL4A1, COL4A2, COL4A3, COL4A4, COL4A5, COL4A6, COL6A1, COL6A2, COL6A3, COL6A5, COL6A6, COL9A1, COL9A2, COL9A3, COMP, DAG1, DMP1, DSPP, FN1, FRAS1, FREM1, FREM2, GP1BA, GP1BB, GP5, GP6, GP9, HMMR, HSPG2, IBSP, ITGA1, ITGA10, ITGA11, ITGA2, ITGA2B, ITGA3, ITGA4, ITGA5, ITGA6, ITGA7, ITGA8, ITGA9, ITGAV, ITGB1, ITGB3, ITGB4, ITGB5, ITGB6, ITGB7, ITGB8, LAMA1, LAMA2, LAMA3, LAMA4, LAMA5, LAMB1, LAMB2, LAMB3, LAMB4, LAMC1, LAMC2, LAMC3, NPNT, RELN, SDC1, SDC4, SPP1, SV2A, SV2B, SV2C, THBS1, THBS2, THBS3, THBS4, TNC, TNN, TNR, TNXB, VTN, VWF
Column: CTM2-11-e578-s002.xlsx-ECM-receptor_interaction-COL1A1
Caption: TableS5  Click here for additional data file

Genes (239): ADCY1, ADCY2, ADCY3, ADCY4, ADCY7, ADCY8, ADCY9, ADORA2A, ADORA2B, ADRA1A, ADRA1B, ADRA1D, ADRB1, ADRB2, ADRB3, AGTR1, ASPH, ATP2A1, ATP2A2, ATP2A3, ATP2B1, ATP2B2, ATP2B3, ATP2B4, AVPR1A, AVPR1B, BDKRB1, BDKRB2, CACNA1A, CACNA1B, CACNA1C, CACNA1D, CACNA1E, CACNA1F, CACNA1G, CACNA1H, CACNA1I, CACNA1S, CALM1, CALM2, CALM3, CALML3, CALML4, CALML5, CALML6, CAMK1, CAMK1D, CAMK1G, CAMK2A, CAMK2B, CAMK2D, CAMK2G, CAMK4, CASQ1, CASQ2, CCKAR, CCKBR, CD38, CHRM1, CHRM2, CHRM3, CHRM5, CHRNA7, CXCR4, CYSLTR1, CYSLTR2, DRD1, DRD5, EDNRA, EDNRB, EGF, EGFR, ERBB2, ERBB3, ERBB4, F2R, FGF1, FGF10, FGF16, FGF17, FGF18, FGF19, FGF2, FGF20, FGF21, FGF22, FGF23, FGF3, FGF4, FGF5, FGF6, FGF7, FGF8, FGF9, FGFR1, FGFR2, FGFR3, FGFR4, FLT1, FLT4, GDNF, GNA11, GNA14, GNA15, GNAL, GNAQ, GNAS, GRIN1, GRIN2A, GRIN2C, GRIN2D, GRM1, GRM5, GRPR, HGF, HRC, HRH1, HRH2, HTR2A, HTR2B, HTR2C, HTR4, HTR5A, HTR6, HTR7, IGH, ITPKA, ITPKB, ITPKC, ITPR1, ITPR2, ITPR3, KDR, LHCGR, LTB4R2, MCOLN1, MCOLN2, MCOLN3, MCU, MET, MST1, MST1R, MYLK, MYLK2, MYLK3, MYLK4, NGF, NOS1, NOS2, NOS3, NTRK1, NTRK2, NTRK3, NTSR1, ORAI1, ORAI2, ORAI3, OXTR, P2RX1, P2RX2, P2RX3, P2RX4, P2RX5, P2RX6, P2RX7, PDE1A, PDE1B, PDE1C, PDGFA, PDGFB, PDGFC, PDGFD, PDGFRA, PDGFRB, PHKA1, PHKA2, PHKB, PHKG1, PHKG2, PLCB1, PLCB2, PLCB3, PLCB4, PLCD1, PLCD3, PLCD4, PLCE1, PLCG1, PLCG2, PLCZ1, PLN, PPIF, PPP3CA, PPP3CB, PPP3CC, PPP3R1, PPP3R2, PRKACA, PRKACB, PRKACG, PRKCA, PRKCB, PRKCG, PTAFR, PTGER1, PTGER3, PTGFR, PTK2B, RET, RYR1, RYR2, RYR3, SLC25A31, SLC25A4, SLC25A5, SLC25A6, SLC8A2, SLC8A3, SPHK1, SPHK2, STIM1, STIM2, TACR1, TACR2, TACR3, TBXA2R, TNNC1, TNNC2, TPCN1, TPCN2, TRDN, TRHR, VDAC1, VDAC2, VDAC3, VEGFA, VEGFB, VEGFC, VEGFD
Column: CTM2-11-e578-s002.xlsx-Calcium_signaling_pathway-SLC8A1
Caption: TableS5  Click here for additional data file

Genes (103): ATM, BCL10, BCL2, BCL2A1, BCL2L1, BIRC2, BIRC3, BLNK, BTK, CARD10, CARD11, CARD14, CCL13, CCL19, CCL21, CCL4, CCL4L1, CCL4L2, CD14, CD40, CD40LG, CFLAR, CHUK, CSNK2A1, CSNK2A2, CSNK2A3, CSNK2B, CXCL1, CXCL12, CXCL2, CXCL3, CXCL8, CYLD, EDA, EDA2R, EDAR, EDARADD, ERC1, GADD45A, GADD45B, GADD45G, ICAM1, IGH, IKBKB, IKBKG, IL1B, IL1R1, IRAK1, IRAK4, LAT, LBP, LTA, LTB, LTBR, LY96, LYN, MALT1, MAP3K14, MAP3K7, MYD88, NFKB1, NFKB2, NFKBIA, PARP1, PIAS4, PIDD1, PLAU, PLCG1, PLCG2, PRKCB, PRKCQ, PTGS2, RELA, RELB, RIGI, RIPK1, SYK, TAB1, TAB2, TAB3, TICAM1, TICAM2, TIRAP, TLR4, TNF, TNFAIP3, TNFRSF11A, TNFRSF13C, TNFRSF1A, TNFSF11, TNFSF13B, TNFSF14, TRADD, TRAF1, TRAF2, TRAF3, TRAF5, TRAF6, TRIM25, UBE2I, VCAM1, XIAP, ZAP70
Column: CTM2-11-e578-s002.xlsx-NFkB_signaling-LCK
Caption: TableS5  Click here for additional data file

Genes (353): AKT1, AKT2, AKT3, ANGPT1, ANGPT2, ANGPT4, AREG, ATF2, ATF4, ATF6B, BAD, BCL2, BCL2L1, BCL2L11, BDNF, BRCA1, C8orf44-SGK3, CASP9, CCND1, CCND2, CCND3, CCNE1, CCNE2, CD19, CDC37, CDK2, CDK4, CDK6, CDKN1A, CDKN1B, CHAD, CHRM1, CHRM2, CHUK, COL1A1, COL1A2, COL2A1, COL4A1, COL4A2, COL4A3, COL4A4, COL4A5, COL4A6, COL6A1, COL6A2, COL6A3, COL6A5, COL6A6, COL9A1, COL9A2, COL9A3, COMP, CREB1, CREB3, CREB3L1, CREB3L2, CREB3L3, CREB3L4, CREB5, CRTC2, CSF1, CSF1R, CSF3, CSF3R, CSH1, CSH2, DDIT4, EFNA1, EFNA2, EFNA3, EFNA4, EFNA5, EGFR, EIF4B, EIF4E, EIF4E1B, EIF4E2, EIF4EBP1, EPHA2, EPO, EPOR, ERBB2, ERBB3, ERBB4, EREG, F2R, FASLG, FGF1, FGF10, FGF16, FGF17, FGF18, FGF19, FGF2, FGF20, FGF21, FGF22, FGF23, FGF3, FGF4, FGF5, FGF6, FGF7, FGF8, FGF9, FGFR1, FGFR2, FGFR3, FGFR4, FLT1, FLT3, FLT3LG, FLT4, FN1, FOXO3, G6PC1, G6PC2, G6PC3, GH1, GH2, GHR, GNB1, GNB2, GNB3, GNB4, GNB5, GNG10, GNG11, GNG12, GNG13, GNG2, GNG3, GNG4, GNG5, GNG7, GNG8, GNGT1, GNGT2, GRB2, GSK3B, GYS1, GYS2, HGF, HRAS, HSP90AA1, HSP90AB1, HSP90B1, IBSP, IFNA1, IFNA10, IFNA13, IFNA14, IFNA16, IFNA17, IFNA2, IFNA21, IFNA4, IFNA5, IFNA6, IFNA7, IFNA8, IFNAR1, IFNAR2, IFNB1, IGF1, IGF1R, IGF2, IGH, IKBKB, IKBKG, IL2, IL2RA, IL2RB, IL2RG, IL3, IL3RA, IL4, IL4R, IL6, IL6R, IL7, IL7R, INS, INSR, IRS1, ITGA1, ITGA10, ITGA11, ITGA2, ITGA2B, ITGA3, ITGA4, ITGA5, ITGA6, ITGA7, ITGA8, ITGA9, ITGAV, ITGB1, ITGB3, ITGB4, ITGB5, ITGB6, ITGB7, ITGB8, JAK1, JAK2, JAK3, KDR, KIT, KITLG, KRAS, LAMA1, LAMA2, LAMA3, LAMA4, LAMA5, LAMB1, LAMB2, LAMB3, LAMB4, LAMC1, LAMC2, LAMC3, LPAR1, LPAR2, LPAR3, LPAR4, LPAR5, LPAR6, MAGI1, MAGI2, MAP2K1, MAP2K2, MAPK1, MAPK3, MCL1, MDM2, MET, MLST8, MTCP1, MTOR, MYB, MYC, NFKB1, NGF, NGFR, NOS3, NR4A1, NRAS, NTF3, NTF4, NTRK1, NTRK2, OSM, OSMR, PCK1, PCK2, PDGFA, PDGFB, PDGFC, PDGFD, PDGFRA, PDGFRB, PDPK1, PGF, PHLPP1, PHLPP2, PIK3AP1, PIK3CA, PIK3CB, PIK3CD, PIK3CG, PIK3R1, PIK3R2, PIK3R3, PIK3R5, PIK3R6, PKN1, PKN2, PKN3, PPP2CA, PPP2CB, PPP2R1A, PPP2R1B, PPP2R2A, PPP2R2B, PPP2R2C, PPP2R2D, PPP2R3A, PPP2R3B, PPP2R3C, PPP2R5A, PPP2R5B, PPP2R5C, PPP2R5D, PPP2R5E, PRKAA1, PRKAA2, PRKCA, PRL, PRLR, PTEN, PTK2, RAC1, RAF1, RBL2, RELA, RELN, RHEB, RPS6, RPS6KB1, RPS6KB2, RPTOR, RXRA, SGK1, SGK2, SGK3, SOS1, SOS2, SPP1, STK11, SYK, TCL1A, TCL1B, TEK, TGFA, THBS1, THBS2, THBS3, THBS4, THEM4, TLR2, TLR4, TNC, TNN, TNR, TNXB, TP53, TSC1, TSC2, VEGFA, VEGFB, VEGFC, VEGFD, VTN, VWF, YWHAB, YWHAE, YWHAG, YWHAH, YWHAQ, YWHAZ
Column: CTM2-11-e578-s002.xlsx-Pi3K_Akt_signaling-EGF
Caption: TableS5  Click here for additional data file

Genes (30): ABAT, ACADS, ACOX1, ACOX3, ALDH1B1, ALDH2, ALDH3A1, ALDH3A2, ALDH3B1, ALDH3B2, ALDH6A1, ALDH7A1, ALDH9A1, AOC2, AOC3, CARNS1, CNDP1, CNDP2, CSAD, DPYD, DPYS, ECHS1, EHHADH, GAD1, GAD2, HADHA, HIBCH, MLYCD, SMOX, UPB1
Column: CTM2-11-e578-s002.xlsx-Beta-Alanine-GADL1
Caption: TableS5  Click here for additional data file

Genes (161): AKT1, AKT2, AKT3, AOX1, BCL2, BCL2L1, CCND1, CCND2, CCND3, CDKN1A, CISH, CNTF, CNTFR, CREBBP, CRLF2, CSF2, CSF2RA, CSF2RB, CSF3, CSF3R, CSH1, CSH2, CTF1, EGF, EGFR, EP300, EPO, EPOR, FHL1, GFAP, GH1, GH2, GHR, GRB2, HRAS, IFNA1, IFNA10, IFNA13, IFNA14, IFNA16, IFNA17, IFNA2, IFNA21, IFNA4, IFNA5, IFNA6, IFNA7, IFNA8, IFNAR1, IFNAR2, IFNB1, IFNE, IFNG, IFNGR1, IFNGR2, IFNK, IFNL1, IFNL2, IFNL3, IFNLR1, IFNW1, IL10, IL10RA, IL10RB, IL11, IL11RA, IL12A, IL12B, IL12RB1, IL12RB2, IL13, IL13RA1, IL13RA2, IL15, IL15RA, IL17D, IL19, IL20, IL20RA, IL20RB, IL21, IL21R, IL22, IL22RA1, IL22RA2, IL23A, IL23R, IL24, IL27RA, IL2RA, IL2RB, IL2RG, IL3, IL3RA, IL4, IL4R, IL5, IL5RA, IL6, IL6R, IL6ST, IL7, IL7R, IL9, IL9R, IRF9, JAK1, JAK2, JAK3, LEP, LEPR, LIF, LIFR, MCL1, MPL, MTOR, MYC, OSM, OSMR, PDGFA, PDGFB, PDGFRA, PDGFRB, PIAS1, PIAS2, PIAS3, PIAS4, PIK3CA, PIK3CB, PIK3CD, PIK3R1, PIK3R2, PIK3R3, PIM1, PRL, PRLR, PTPN11, PTPN2, PTPN6, RAF1, SOCS1, SOCS2, SOCS3, SOCS4, SOCS5, SOCS6, SOCS7, SOS1, SOS2, STAM, STAM2, STAT1, STAT2, STAT3, STAT4, STAT5A, STAT5B, STAT6, THPO, TSLP, TYK2
Column: CTM2-11-e578-s002.xlsx-JAK-STAT_signaling-IL2
Caption: TableS5  Click here for additional data file

Genes (93): ACVR1, ACVR1B, ACVR1C, ACVR2A, ACVR2B, AMH, AMHR2, BAMBI, BMP2, BMP4, BMP5, BMP6, BMP7, BMP8A, BMP8B, BMPR1A, BMPR1B, BMPR2, CDKN2B, CREBBP, CUL1, DCN, E2F4, E2F5, EP300, FBN1, FMOD, FST, GDF5, GDF6, GDF7, GREM1, GREM2, HAMP, HJV, ID1, ID2, ID3, ID4, IFNG, INHBA, INHBB, INHBC, INHBE, LEFTY1, LEFTY2, LTBP1, MAPK1, MAPK3, MICOS10-NBL1, MYC, NBL1, NEO1, NODAL, NOG, PITX2, PPP2CA, PPP2CB, PPP2R1A, PPP2R1B, RBL1, RBX1, RGMA, RGMB, RHOA, ROCK1, RPS6KB1, RPS6KB2, SKP1, SMAD1, SMAD2, SMAD3, SMAD4, SMAD5, SMAD6, SMAD7, SMAD9, SMURF1, SMURF2, SP1, TFDP1, TGFB1, TGFB2, TGFB3, TGFBR1, TGFBR2, TGIF1, TGIF2, THBS1, THSD4, TNF, ZFYVE16, ZFYVE9
Column: CTM2-11-e578-s002.xlsx-TGF-beta_signaling-CHRD
Caption: TableS5  Click here for additional data file

Genes (529): ABL1, ADCY1, ADCY2, ADCY3, ADCY4, ADCY5, ADCY6, ADCY7, ADCY8, ADCY9, AGT, AGTR1, AKT1, AKT2, AKT3, ALK, APAF1, APC, APC2, APPL1, AR, ARAF, ARHGEF1, ARHGEF11, ARHGEF12, ARNT, ARNT2, AXIN1, AXIN2, BAD, BAK1, BAX, BBC3, BCL2, BCL2L1, BCL2L11, BCR, BDKRB1, BDKRB2, BID, BIRC2, BIRC3, BIRC5, BIRC7, BMP2, BMP4, BRAF, BRCA2, CALM1, CALM2, CALM3, CALML3, CALML4, CALML5, CALML6, CAMK2A, CAMK2B, CAMK2D, CAMK2G, CASP3, CASP7, CASP8, CASP9, CBL, CCDC6, CCNA1, CCNA2, CCND1, CCND2, CCND3, CCNE1, CCNE2, CDC42, CDH1, CDK2, CDK4, CDK6, CDKN1A, CDKN1B, CDKN2A, CDKN2B, CEBPA, CHUK, CKS1B, CKS2, COL4A1, COL4A2, COL4A3, COL4A4, COL4A5, COL4A6, CREBBP, CRK, CRKL, CSF1R, CSF2RA, CSF2RB, CSF3R, CTBP1, CTBP2, CTNNA1, CTNNA2, CTNNA3, CTNNB1, CUL1, CUL2, CXCL12, CXCL8, CXCR4, CYCS, DAPK1, DAPK2, DAPK3, DDB2, DLL1, DLL3, DLL4, DVL1, DVL2, DVL3, E2F1, E2F2, E2F3, EDN1, EDNRA, EDNRB, EGF, EGFR, EGLN1, EGLN2, EGLN3, ELK1, ELOB, ELOC, EML4, EP300, EPAS1, EPO, EPOR, ERBB2, ESR1, ESR2, ETS1, F2, F2R, F2RL3, FADD, FAS, FASLG, FGF1, FGF10, FGF16, FGF17, FGF18, FGF19, FGF2, FGF20, FGF21, FGF22, FGF23, FGF3, FGF4, FGF5, FGF6, FGF7, FGF8, FGF9, FGFR1, FGFR2, FGFR3, FGFR4, FH, FLT3, FLT3LG, FLT4, FN1, FOS, FOXO1, FRAT1, FRAT2, FZD1, FZD10, FZD2, FZD3, FZD4, FZD5, FZD6, FZD7, FZD8, FZD9, GADD45A, GADD45B, GADD45G, GLI1, GLI2, GLI3, GNA11, GNA12, GNA13, GNAI1, GNAI2, GNAI3, GNAQ, GNAS, GNB1, GNB2, GNB3, GNB4, GNB5, GNG10, GNG11, GNG12, GNG13, GNG2, GNG3, GNG4, GNG5, GNG7, GNG8, GNGT1, GNGT2, GRB2, GSK3B, GSTA1, GSTA2, GSTA3, GSTA4, GSTA5, GSTM1, GSTM2, GSTM3, GSTM4, GSTM5, GSTO1, GSTO2, GSTP1, GSTT1, GSTT2, GSTT2B, HDAC1, HDAC2, HES1, HES5, HEY1, HEY2, HEYL, HGF, HHIP, HIF1A, HMOX1, HRAS, HSP90AA1, HSP90AB1, HSP90B1, IFNA1, IFNA10, IFNA13, IFNA14, IFNA16, IFNA17, IFNA2, IFNA21, IFNA4, IFNA5, IFNA6, IFNA7, IFNA8, IFNAR1, IFNAR2, IFNG, IFNGR1, IFNGR2, IGF1, IGF1R, IGF2, IKBKB, IKBKG, IL12A, IL12B, IL12RB1, IL12RB2, IL13, IL13RA1, IL15, IL15RA, IL2, IL23A, IL23R, IL2RA, IL2RB, IL2RG, IL3, IL3RA, IL4, IL4R, IL5, IL5RA, IL6, IL6R, IL6ST, IL7, IL7R, ITGA2, ITGA2B, ITGA3, ITGA6, ITGAV, ITGB1, JAG1, JAG2, JAK1, JAK2, JAK3, JUN, JUP, KEAP1, KIF7, KIT, KITLG, KLK3, KNG1, KRAS, LAMA1, LAMA2, LAMA3, LAMA4, LAMA5, LAMB1, LAMB2, LAMB3, LAMB4, LAMC1, LAMC2, LAMC3, LEF1, LPAR1, LPAR2, LPAR3, LPAR4, LPAR5, LPAR6, LRP5, LRP6, MAP2K1, MAP2K2, MAPK1, MAPK10, MAPK3, MAPK8, MAPK9, MAX, MDM2, MECOM, MET, MGST1, MGST2, MGST3, MITF, MLH1, MMP1, MMP2, MMP9, MSH2, MSH3, MSH6, MTOR, MYC, NCOA1, NCOA3, NCOA4, NFE2L2, NFKB1, NFKB2, NFKBIA, NKX3-1, NOS2, NOTCH1, NOTCH2, NOTCH3, NOTCH4, NQO1, NRAS, NTRK1, PAX8, PDGFA, PDGFB, PDGFRA, PDGFRB, PGF, PIK3CA, PIK3CB, PIK3CD, PIK3R1, PIK3R2, PIK3R3, PIM1, PIM2, PLCB1, PLCB2, PLCB3, PLCB4, PLCG1, PLCG2, PLD1, PLD2, PLEKHG5, PMAIP1, PML, POLK, PPARD, PPARG, PRKACA, PRKACB, PRKACG, PRKCA, PRKCB, PRKCG, PTCH1, PTCH2, PTEN, PTGER1, PTGER2, PTGER3, PTGER4, PTGS2, PTK2, RAC1, RAC2, RAC3, RAD51, RAF1, RALA, RALB, RALBP1, RALGDS, RARA, RARB, RASGRP1, RASGRP2, RASGRP3, RASGRP4, RASSF1, RASSF5, RB1, RBX1, RELA, RET, RHOA, ROCK1, ROCK2, RPS6KA5, RPS6KB1, RPS6KB2, RUNX1, RUNX1T1, RXRA, RXRB, RXRG, SHH, SKP1, SKP2, SLC2A1, SMAD2, SMAD3, SMAD4, SMO, SOS1, SOS2, SP1, SPI1, STAT1, STAT2, STAT3, STAT4, STAT5A, STAT5B, STAT6, STK4, SUFU, TCF7, TCF7L1, TCF7L2, TERT, TFG, TGFA, TGFB1, TGFB2, TGFB3, TGFBR1, TGFBR2, TP53, TPM3, TPR, TRAF1, TRAF2, TRAF3, TRAF4, TRAF5, TRAF6, TXNRD1, TXNRD2, TXNRD3, VEGFA, VEGFB, VEGFC, VEGFD, VHL, WNT1, WNT10A, WNT10B, WNT11, WNT16, WNT2, WNT2B, WNT3, WNT3A, WNT4, WNT5A, WNT5B, WNT6, WNT7A, WNT7B, WNT8A, WNT8B, WNT9A, WNT9B, XIAP, ZBTB16, ZBTB17
Column: CTM2-11-e578-s002.xlsx-Pathways_in_cancer-DCC
Caption: TableS5  Click here for additional data file

Genes (231): ABL1, ABL2, AFDN, AKT1, AKT2, AKT3, ANGPT1, ANGPT2, ANGPT4, ARF6, BAD, BCL2L1, BDNF, BRAP, BUB1B-PAK6, CALM1, CALM2, CALM3, CALML3, CALML4, CALML5, CALML6, CDC42, CHUK, CSF1, CSF1R, EFNA1, EFNA2, EFNA3, EFNA4, EFNA5, EGFR, ELK1, EPHA2, ETS1, ETS2, EXOC2, FASLG, FGF1, FGF10, FGF16, FGF17, FGF18, FGF19, FGF2, FGF20, FGF21, FGF22, FGF23, FGF3, FGF4, FGF5, FGF6, FGF7, FGF8, FGF9, FGFR1, FGFR2, FGFR3, FGFR4, FLT1, FLT3, FLT3LG, FLT4, FOXO4, GAB1, GAB2, GNB1, GNB2, GNB3, GNB4, GNB5, GNG10, GNG11, GNG12, GNG13, GNG2, GNG3, GNG4, GNG5, GNG7, GNG8, GNGT1, GNGT2, GRB2, GRIN1, GRIN2A, GRIN2B, HGF, HRAS, HTR7, IGF1, IGF1R, IGF2, IKBKB, IKBKG, INS, INSR, JMJD7-PLA2G4B, KDR, KIT, KITLG, KRAS, KSR1, KSR2, LAT, MAP2K1, MAP2K2, MAPK1, MAPK10, MAPK3, MAPK8, MAPK9, MET, MRAS, NF1, NFKB1, NGF, NGFR, NRAS, NTF3, NTF4, NTRK1, NTRK2, PAK1, PAK2, PAK3, PAK4, PAK5, PAK6, PDGFA, PDGFB, PDGFC, PDGFD, PDGFRA, PDGFRB, PGF, PIK3CA, PIK3CB, PIK3CD, PIK3R1, PIK3R2, PIK3R3, PLA1A, PLA2G10, PLA2G12A, PLA2G12B, PLA2G1B, PLA2G2A, PLA2G2C, PLA2G2D, PLA2G2E, PLA2G2F, PLA2G3, PLA2G4A, PLA2G4B, PLA2G4C, PLA2G4D, PLA2G4E, PLA2G4F, PLA2G5, PLA2G6, PLAAT3, PLCE1, PLCG1, PLCG2, PLD1, PLD2, PRKACA, PRKACB, PRKACG, PRKCA, PRKCB, PRKCG, PTPN11, RAB5A, RAB5B, RAB5C, RAC1, RAC2, RAC3, RAF1, RALA, RALB, RALBP1, RALGDS, RAP1A, RAP1B, RAPGEF5, RASA1, RASA2, RASA3, RASA4, RASA4B, RASAL1, RASAL2, RASAL3, RASGRF1, RASGRF2, RASGRP1, RASGRP2, RASGRP3, RASGRP4, RASSF1, RASSF5, REL, RELA, RGL1, RGL2, RHOA, RIN1, RRAS, RRAS2, SHC1, SHC2, SHC3, SHC4, SHOC2, SOS1, SOS2, STK4, SYNGAP1, TBK1, TEK, TGFA, TIAM1, VEGFA, VEGFB, VEGFC, VEGFD, ZAP70
Column: CTM2-11-e578-s002.xlsx-Ras_signaling-EGF
Caption: TableS5  Click here for additional data file

Genes (293): AKT1, AKT2, AKT3, ANGPT1, ANGPT2, ANGPT4, ARAF, AREG, ARRB1, ARRB2, ATF2, ATF4, BDNF, BRAF, CACNA1B, CACNA1C, CACNA1D, CACNA1E, CACNA1F, CACNA1G, CACNA1H, CACNA1I, CACNA1S, CACNA2D1, CACNA2D2, CACNA2D3, CACNA2D4, CACNB1, CACNB2, CACNB3, CACNB4, CACNG1, CACNG2, CACNG3, CACNG4, CACNG5, CACNG6, CACNG7, CACNG8, CASP3, CD14, CDC25B, CDC42, CHUK, CRK, CRKL, CSF1, CSF1R, DAXX, DDIT3, DUSP1, DUSP10, DUSP16, DUSP2, DUSP3, DUSP4, DUSP5, DUSP6, DUSP7, DUSP8, DUSP9, ECSIT, EFNA1, EFNA2, EFNA3, EFNA4, EFNA5, EGF, EGFR, ELK1, ELK4, EPHA2, ERBB2, ERBB3, ERBB4, EREG, FAS, FASLG, FGF1, FGF10, FGF16, FGF17, FGF18, FGF19, FGF2, FGF20, FGF21, FGF22, FGF23, FGF3, FGF4, FGF5, FGF6, FGF7, FGF8, FGF9, FGFR1, FGFR2, FGFR3, FGFR4, FLNA, FLNB, FLNC, FLT1, FLT3, FLT3LG, FLT4, FOS, GADD45A, GADD45B, GADD45G, GNA12, GNG12, GRB2, HGF, HRAS, HSPA1A, HSPA1B, HSPA1L, HSPA2, HSPA6, HSPA8, HSPB1, IGF1, IGF1R, IGF2, IKBKB, IKBKG, IL1A, IL1B, IL1R1, IL1RAP, INS, INSR, IRAK1, IRAK4, JMJD7-PLA2G4B, JUN, JUND, KDR, KIT, KITLG, KRAS, LAMTOR3, MAP2K1, MAP2K2, MAP2K3, MAP2K4, MAP2K5, MAP2K6, MAP2K7, MAP3K1, MAP3K11, MAP3K12, MAP3K13, MAP3K14, MAP3K2, MAP3K20, MAP3K3, MAP3K4, MAP3K5, MAP3K6, MAP3K7, MAP3K8, MAP4K1, MAP4K2, MAP4K3, MAP4K4, MAPK1, MAPK10, MAPK11, MAPK12, MAPK13, MAPK14, MAPK3, MAPK7, MAPK8, MAPK8IP1, MAPK8IP2, MAPK8IP3, MAPK9, MAPKAPK2, MAPKAPK3, MAPKAPK5, MAPT, MAX, MECOM, MEF2C, MET, MKNK1, MKNK2, MRAS, MYC, MYD88, NF1, NFATC1, NFATC3, NFKB1, NFKB2, NGF, NGFR, NLK, NR4A1, NRAS, NTF3, NTF4, NTRK1, NTRK2, PAK1, PAK2, PDGFA, PDGFB, PDGFC, PDGFD, PDGFRA, PDGFRB, PGF, PLA2G4A, PLA2G4B, PLA2G4C, PLA2G4D, PLA2G4E, PLA2G4F, PPM1A, PPM1B, PPP3CA, PPP3CB, PPP3CC, PPP3R1, PPP3R2, PPP5C, PRKACA, PRKACB, PRKACG, PRKCA, PRKCB, PRKCG, PTPN5, PTPN7, PTPRR, RAC1, RAC2, RAC3, RAF1, RAP1A, RAP1B, RAPGEF2, RASA1, RASA2, RASGRF1, RASGRF2, RASGRP1, RASGRP2, RASGRP3, RASGRP4, RELA, RELB, RPS6KA1, RPS6KA2, RPS6KA3, RPS6KA4, RPS6KA5, RPS6KA6, RRAS, RRAS2, SOS1, SOS2, SRF, STK3, STK4, STMN1, TAB1, TAB2, TAOK1, TAOK2, TAOK3, TEK, TGFA, TGFB1, TGFB2, TGFB3, TGFBR1, TGFBR2, TNF, TNFRSF1A, TP53, TRADD, TRAF2, TRAF6, VEGFA, VEGFB, VEGFC, VEGFD
Column: CTM2-11-e578-s002.xlsx-MAPK_signaling-CACNA1A
Caption: TableS5  Click here for additional data file

Genes (146): AKT1, AKT2, AKT3, APC, APC2, ARAF, AXIN1, AXIN2, BAK1, BAX, BRAF, BRCA1, BRCA2, CCND1, CDK4, CDK6, CDKN1A, CSNK1A1, CSNK1A1L, CTNNB1, DDB2, DLL1, DLL3, DLL4, DVL1, DVL2, DVL3, E2F1, E2F2, E2F3, EGF, EGFR, ERBB2, ESR2, FGF1, FGF10, FGF16, FGF17, FGF18, FGF19, FGF2, FGF20, FGF21, FGF22, FGF23, FGF3, FGF4, FGF5, FGF6, FGF7, FGF8, FGF9, FGFR1, FLT4, FOS, FRAT1, FRAT2, FZD1, FZD10, FZD2, FZD3, FZD4, FZD5, FZD6, FZD7, FZD8, FZD9, GADD45A, GADD45B, GADD45G, GRB2, GSK3B, HES1, HES5, HEY1, HEY2, HEYL, HRAS, IGF1, IGF1R, JAG1, JAG2, JUN, KIT, KRAS, LEF1, LRP5, LRP6, MAP2K1, MAP2K2, MAPK1, MAPK3, MTOR, MYC, NCOA1, NCOA3, NFKB2, NOTCH1, NOTCH2, NOTCH3, NOTCH4, NRAS, PGR, PIK3CA, PIK3CB, PIK3CD, PIK3R1, PIK3R2, PIK3R3, POLK, PTEN, RAF1, RB1, RPS6KB1, RPS6KB2, SHC1, SHC2, SHC3, SHC4, SOS1, SOS2, SP1, TCF7, TCF7L1, TCF7L2, TNFSF11, TP53, WNT1, WNT10A, WNT10B, WNT11, WNT16, WNT2, WNT2B, WNT3, WNT3A, WNT4, WNT5A, WNT5B, WNT6, WNT7A, WNT7B, WNT8A, WNT8B, WNT9A, WNT9B
Column: CTM2-11-e578-s002.xlsx-breast_cancer-ESR1
Caption: TableS5  Click here for additional data file

Genes (130): ARAF, BID, BRAF, CASP3, CD244, CD247, CD48, CSF2, FAS, FASLG, FCER1G, FCGR3A, FCGR3B, FYN, GRB2, GZMB, HCST, HLA-B, HLA-C, HLA-E, HLA-G, HRAS, ICAM1, ICAM2, IFNA1, IFNA10, IFNA13, IFNA14, IFNA16, IFNA17, IFNA2, IFNA21, IFNA4, IFNA5, IFNA6, IFNA7, IFNA8, IFNAR1, IFNAR2, IFNB1, IFNG, IFNGR1, IFNGR2, IGH, ITGAL, ITGB2, KIR2DL1, KIR2DL2, KIR2DL3, KIR2DL5A, KIR2DS1, KIR2DS2, KIR2DS3, KIR2DS4, KIR2DS5, KIR3DL1, KIR3DL2, KIR3DL3, KLRC1, KLRC2, KLRC3, KLRC4-KLRK1, KLRD1, KLRK1, KRAS, LAT, LCK, LCP2, MAP2K1, MAP2K2, MAPK1, MAPK3, MICA, MICB, NCR1, NCR2, NCR3, NFATC1, NFATC2, NRAS, PAK1, PIK3CA, PIK3CB, PIK3CD, PIK3R1, PIK3R2, PIK3R3, PLCG1, PLCG2, PPP3CA, PPP3CB, PPP3CC, PPP3R1, PPP3R2, PRF1, PRKCA, PRKCB, PRKCG, PTK2B, PTPN11, PTPN6, RAC1, RAC2, RAC3, RAET1E, RAET1G, RAET1L, RAF1, SH2D1A, SH2D1B, SH3BP2, SHC1, SHC2, SHC3, SHC4, SOS1, SOS2, SYK, TNF, TNFRSF10A, TNFRSF10B, TNFSF10, TYROBP, ULBP1, ULBP2, ULBP3, VAV1, VAV2, VAV3, ZAP70
Column: CTM2-11-e578-s002.xlsx-natural_killer_cell_mediated-HLA-A
Caption: TableS5  Click here for additional data file

Genes (217): ABI2, ACTB, ACTG1, ACTN1, ACTN4, ACTR2, ACTR3, ACTR3B, ACTR3C, APC, APC2, ARAF, ARHGAP35, ARHGEF1, ARHGEF12, ARHGEF4, ARHGEF6, ARHGEF7, ARPC1A, ARPC1B, ARPC2, ARPC3, ARPC4, ARPC5, ARPC5L, BAIAP2, BCAR1, BDKRB1, BDKRB2, BRAF, BRK1, BUB1B-PAK6, CDC42, CFL1, CFL2, CHRM1, CHRM2, CHRM3, CHRM4, CHRM5, CRK, CRKL, CXCL12, CXCR4, CYFIP1, CYFIP2, DIAPH1, DIAPH2, DIAPH3, DOCK1, EGF, EGFR, ENAH, EZR, F2, F2R, FGD1, FGD3, FGF1, FGF10, FGF16, FGF17, FGF18, FGF19, FGF2, FGF20, FGF21, FGF22, FGF23, FGF3, FGF4, FGF5, FGF6, FGF7, FGF8, FGF9, FGFR1, FGFR2, FGFR3, FGFR4, FN1, GIT1, GNA12, GNA13, GNG12, GSN, HRAS, INS, INSRR, IQGAP1, IQGAP2, IQGAP3, ITGA1, ITGA10, ITGA11, ITGA2, ITGA2B, ITGA3, ITGA4, ITGA5, ITGA6, ITGA7, ITGA8, ITGA9, ITGAD, ITGAE, ITGAL, ITGAM, ITGAV, ITGAX, ITGB1, ITGB2, ITGB3, ITGB4, ITGB5, ITGB6, ITGB7, ITGB8, KNG1, KRAS, LIMK1, LIMK2, LPAR2, LPAR4, LPAR5, MAP2K1, MAP2K2, MAPK1, MAPK3, MOS, MRAS, MSN, MYH10, MYH11, MYH14, MYH9, MYL10, MYL11, MYL12A, MYL12B, MYL2, MYL5, MYL7, MYL9, MYLK, MYLK2, MYLK3, MYLK4, NCKAP1, NCKAP1L, NRAS, PAK1, PAK2, PAK3, PAK4, PAK5, PAK6, PDGFA, PDGFB, PDGFC, PDGFD, PDGFRA, PDGFRB, PFN1, PFN2, PFN3, PFN4, PIK3CA, PIK3CB, PIK3CD, PIK3R1, PIK3R2, PIK3R3, PIKFYVE, PIP4K2A, PIP4K2B, PIP4K2C, PIP5K1A, PIP5K1B, PIP5K1C, PPP1CA, PPP1CB, PPP1CC, PPP1R12A, PPP1R12B, PPP1R12C, PTK2, PXN, RAC1, RAC2, RAC3, RAF1, RDX, RHOA, ROCK1, ROCK2, RRAS, RRAS2, SCIN, SLC9A1, SOS1, SOS2, SPATA13, SRC, SSH1, SSH2, SSH3, TIAM1, TMSB4X, TMSB4Y, VAV1, VAV2, VAV3, VCL, WASF1, WASF2, WASL
Column: CTM2-11-e578-s001.xlsx-actin_cyto-LPAR1
Caption: TableS3  Click here for additional data file

Paper: PMC8567035 (part 1 of 2)
